Source: Rummagene, which extracts columns of genes from supplementary tables. Genes are given as human symbols even where the study used another organism, and not in the table's order.

Genes (9): ADA2 AHNAK CD4 CD86 CPVL CRTAP FGD6 LY86 TGFBI
Column: v1.xml-Table_2-Symbol

Genes (8): EXOSC4 FFAR3 GPR84 LDLR RGL4 SMPDL3A TOR1A ZC3H12A
Column: v1.xml-Table_3-Symbol

Paper: PMC10993860
